Paper: PMC6311460
Gene lists read by software from the paper's tables and supplementary files (Rummagene). Names were converted to human gene symbols, whatever the organism studied; row order is not kept.

Column: EC-18-0472.nxml--Gene
Caption: classification. This analysis identified 11 pathogenic variants, 2 likely pathogenic variants and 17 VUS (**Table 2**)  Variants in 37 DSD-related genes identified in 35 patients with 46,XY DSDPORARHOXA13ARXAMHAKR1C4HSD17B3CYP17A1WT1SOX9CBX2DHCR7NR5A1STARDMRT1
Genes (37): ATRX DHCR7 SOX9 ARX HSD17B3 INSL3 NR5A1 SRD5A2 CBX2 WWOX POR CYP17A1 MAP3K1 SRY MAMLD1 GATA4 AKR1C4 HOXA13 ZFPM2 DMRT1 FGFR2 NR0B1 AKR1C2 AMHR2 HSD3B2 LHCGR AMH TSPYL1 WNT4 DHH CYB5A WT1 MID1 RXFP2 STAR AR CYP11A1

Column: EC-18-0472.nxml--DSD_gene
Genes (15): HSD17B3 AMH ARX STAR HOXA13 NR5A1 POR AKR1C4 WT1 AR DHCR7 SOX9 CYP17A1 DMRT1 CBX2
